Source: Rummagene, which extracts columns of genes from supplementary tables. Genes are given as human symbols even where the study used another organism, and not in the table's order.

Genes (131): ADGRB2, AICDA, AKAP6, ARHGAP35, ASCL1, ATP10A, ATP8B1, ATP9B, ATR, AVL9, AXIN2, BICDL1, BRINP1, CAMK4, CAMKMT, CCDC141, CDK5R1, CHST1, CNGA4, CNOT3, CP, CUL3, CYRIA, DIMT1, DNAH10, DNAJC1, DOCK8, DTX4, EGR1, EIF2AK4, ERN1, FAT3, FOXK2, FZD10, GALNT14, GALNT18, GALNT3, GLCCI1, GPR37L1, GRM3, HAAO, HACD4, HECW2, HLA-G, HP1BP3, HS3ST2, HYCC1, ITIH3, KHDRBS1, KIF13B, KLHL38, LMOD1, LMOD2, LMX1B, LRRC7, MAP2, MAST2, MCM9, MEIS1, MGAT4C, MYO9A, NAA11, NDC80, NR4A2, NSG2, NUCKS1, OR2AE1, PAGE3, PDIA6, PEBP4, PEX14, PKNOX2, PNPLA8, POLE, POU2AF1, PRSS27, PSMB6, PTBP2, PTP4A1, PUM2, RAB7A, RABIF, RALGAPA2, RANBP2, RB1, RBM25, RBM4B, RCOR2, REC114, RNF220, RPS6KA2, SALL3, SATB2, SEMA3A, SEMA6D, SETD5, SGIP1, SH3PXD2A, SLC16A14, SMARCA5, SORL1, TENM2, TEX29, TM2D1, TMEM62, TMEM65, TNFRSF21, TNRC6A, TNS3, TRIM26, TSHZ2, TSPAN5, TUBB2A, UBXN4, UFC1, USP24, UVRAG, VEGFC, VPS35, WAPL, WDFY4, YLPM1, YTHDF1, ZBTB34, ZBTB41, ZC3H6, ZNF354B, ZNF423, ZNF491, ZNF536, ZNF653
Column: 41598_2024_83456_MOESM6_ESM.xlsx-SM10_Full_GSEA_analysis_1-Unnamed_1

Paper: PMC11686083
